Paper: PMC8280457
Gene lists read by software from the paper's tables and supplementary files (Rummagene). Names were converted to human gene symbols, whatever the organism studied; row order is not kept.

Column: DataSheet_1.docx-0-Gene
Caption: the medium to select the infected HNSCC cells. The shRNA sequence is shown in **Table S3**  Click here for additional data file
Genes (18): ENO1, TP53, GADD45A, SERPINE1, LDHA, DDB2, SHISA5, BAX, CD82, GAPDH, NR5A2, G6PD, RRM2B, PKM, ENO2, STEAP3, HK2, MET

Column: DataSheet_1.docx-5-Characteristics
Caption: the medium to select the infected HNSCC cells. The shRNA sequence is shown in **Table S3**  Click here for additional data file
Genes (648): HIVEP2, TRERF1, TCF19, LMO3, CREB3, UBP1, MSX2, RFX5, ZNF24, CBFA2T3, HDAC9, POU2F3, TTF2, KLF7, APBB1, OTX1, HIC1, PLAGL1, ESRRB, ETV5, RFX3, E4F1, BRIP1, HMGN1, CDC5L, ARID1B, TOB1, NCOA6, EBF1, GATA3, ARID3A, FOXH1, EAPP, NR2C2, CEBPB, NPAS2, NR3C2, PBX2, RUVBL1, E2F1, ELK1, FLI1, SKIL, PIR, KAT2B, HEY1, NFE2L2, LYL1, VEZF1, BRPF1, BCL6, BRCA1, HLF, TSC22D3, NR5A1, CBX8, ESR1, FOXM1, TSG101, NRIP1, UBTF, SOX4, HBP1, ZNF383, TLE5, RBMX, HIF3A, STAT3, EBF3, SREBF1, PER2, POU2AF1, SCD5, JDP2, ZNF76, FOXF1, FOXA2, TCF4, SALL4, MYB, KLF2, SPEN, PHF8, RREB1, GABPA, NFATC1, EGR2, RAD51, PHF10, FOXL2, HINFP, CREG1, NFYB, CREBBP, MLX, SETBP1, NFKB1, ZNF444, MXI1, USF2, MED15, TRIM16, ATF1, AATF, MCM2, RBBP7, DAXX, IRF2, RELA, NR4A3, DDB2, ESRRA, RFX1, HDAC7, NFRKB, ZNF423, TAL1, MTA2, MYCN, NFAT5, IRF5, PDCD11, HOXC9, ELL, RB1, RUNX2, MDM4, TBX21, LRRFIP1, ZNF300, FHL2, SPDEF, PA2G4, POLR1H, TRPS1, SND1, TRIM22, SCAND1, DLX5, TCF3, DMAP1, PARP1, MTF1, FOXO3, HOXA10, HOXA4, HR, TBC1D22A, NFKBIB, PROX1, HEY2, NOTCH3, NFIB, BIN1, FOXP3, NFKBIA, SP1, THRA, MDM2, RBL1, HOXC10, TFEB, DNMT1, SMARCA1, NR2E3, XRCC5, RBPJ, TBL1X, BPTF, ID2, EOMES, TRRAP, NR2F6, SNIP1, EIF2AK2, CRTC1, PITX1, UPF2, ELK4, MLLT10, HSF4, BRCA2, NFATC3, NR1H3, E2F4, HOXA5, NR1H2, POU3F1, PAX8, DDIT3, ELK3, COP1, LCOR, NPAS3, NFE2, SATB2, CTNNB1, TCF7L2, RFXAP, EGR1, IRF9, TFAP2C, ZNF202, PPARD, NCOR2, POU2F2, IRF4, ATM, MXD1, FOXJ1, ETS2, GTF3A, EGR3, IRF1, MITF, SMAD1, CHD4, GTF2F1, TBX2, CIITA, ECD, PRDM1, E2F7, SP2, CDX1, SMARCB1, WDR5, ZFP36L1, EWSR1, EAF1, ZBTB5, ERG, USF1, KHDRBS1, KCNIP3, CREB3L4, MBD1, KLF10, DENND4A, TRIM28, KLF8, NR1D1, ZNF143, DEK, TP53, FUBP1, RARB, NCOA1, ATF4, ING2, TFAP4, AIP, CBFB, PIAS3, ATRX, IRF6, PBX1, NCOR1, NAB1, DR1, E2F8, RB1CC1, APEX1, TBP, SATB1, ABL1, HIRA, CNOT7, ZNF217, HDAC1, KAT5, SERTAD1, HMGA2, CREB5, YEATS4, CEBPZ, PIAS2, MAML1, PAX3, CNOT8, SMAD3, FOXC2, SHOX2, GFI1, NHLH2, EZH2, EGF, E2F5, ZNF148, TBPL1, BCL11A, GABPB2, CEBPD, NR3C1, KLF5, NR4A1, GZF1, AHR, JUNB, TEAD1, SPIB, DRAP1, ONECUT2, UPF1, BATF, ZEB1, HEYL, CEBPE, RUNX3, ZIC2, MAFG, BMAL1, AR, CREB1, TNFAIP3, IKBKB, PCGF2, PCBD1, ZNF239, PLAGL2, POLR1A, HES6, HOXD9, SKI, NFYC, XPC, KLF11, EN1, MECP2, MAL, TSC22D1, SIN3A, NCOA2, ARID1A, KLF9, HOXC11, VDR, PAX1, RXRA, BTF3, MLXIPL, ZBTB17, PLAG1, RARG, NFKB2, RNF14, BDP1, SSB, NFIL3, ZFP36, ETV3, DEDD, FOXQ1, HCFC1, CLOCK, KLF12, HMGA1, CREM, MEF2C, RORC, TFCP2, NFIA, KLF15, LMO2, POU2F1, ELF3, MAX, WWP1, TGIF1, CTCF, RFX2, PITX2, STAT1, TEF, HLX, FOSL2, HNRNPD, PKNOX1, FOXK2, HMG20B, SIM2, SUZ12, HDGF, UHRF1, SRCAP, PHB2, CTNNBIP1, SMARCA4, ID1, HIPK2, MEN1, HOXB7, SP4, SEC14L2, HOXC6, ETV4, HDAC5, FOSL1, BARX2, HDAC11, LDB1, PML, STAT5B, NFIC, BTAF1, IKZF1, CRABP2, MTA3, KLF3, MEIS1, RORA, HNF4G, SLC2A4RG, DLX3, PAWR, TAF5, HDAC2, IRF7, HMGB2, MAF, NR2F1, ZNF175, HDAC4, ANKRD1, MYBL2, YBX1, ZBTB16, RARA, EPAS1, MEF2B, PPARGC1A, SIX1, SOX5, XRCC6, ZNF335, MSC, ETV6, GSC, KLF6, SP3, TBX3, DLX4, SNAI2, ID3, GLI1, PPARG, SOX11, SPI1, CTBP1, ASXL1, NFYA, NFE2L1, MAFF, REL, CITED2, STAT2, FOXA1, GLI3, NFKBIZ, HOXB4, SOX2, SF1, CEBPG, CEBPA, BACH2, SP100, SRF, FOXF2, HAND2, NR4A2, KLF4, PRDM2, HAX1, ETS1, CHD8, DNMT3A, E2F2, FOXA3, PTTG1, ERF, NUPR1, BMI1, HHEX, PIAS1, MCM5, ENO1, NFIX, SMAD4, ARNT, CDCA7L, TFDP1, NRF1, BMAL2, HNRNPR, ILF2, TCFL5, NONO, RUNX1T1, ATF3, MEIS2, FOS, HES1, BTG2, POU3F2, SMAD2, SUPT3H, SFPQ, RBL2, VHL, TP63, TRIB3, DEAF1, BARD1, GTF2I, TRAF6, ESRRG, SIRT2, DBP, LEF1, MED23, MYBBP1A, ELF1, SOX17, GATA2, HDAC3, MED1, STAT6, PURA, DDB1, IFI16, DACH1, ZNF350, ZFHX3, FUBP3, ELF4, NCOA3, IRF3, WWTR1, MBD2, KLF13, SREBF2, TWIST1, SIRT1, JARID2, HIF1A, CUX1, ID4, MSX1, STAT4, STAT5A, ERCC2, ZBTB2, FOXP2, SNW1, E2F6, TLE3, TFCP2L1, ING1, ZNF160, HEXIM1, LMO4, FUS, IRF8, TAF1, FOXE1, TCF12, PGR, ISL1, EHMT2, ZHX2, JUND, ATF2, MYBL1, MEF2A, TFPT, HOXD13, TFAP2A, NF1, BRD7, HOPX, MEF2D, KLF1, PPARA, GLIS3, MAFB, FOXP1, HOXC8, HOXA1, FOXO1, CBX7, POU5F1, NAB2, SOX9, CNBP, HDAC10, MTA1, FOSB, ATF7, RELB, ZMYND11, HOXD3, TCF7, GLI2, ETV7, FOXO4, RFXANK, JUN, COPS5, NR5A2, GTF2A1, TEAD4, TP53BP1, ATF6, FOXC1, E2F3, SIRT3, GRHL1, ELF2, SMG6, PAX6, HSF2, SLA2, MRTFA, ZBTB7A, LHX2, GTF2B, EHF, MLLT3, ESR2, PREB, TWIST2, PIAS4, TIAL1, MZF1, ZEB2, LHX4, MYC, HTATIP2, HLTF, ILF3, MAZ, ZNF410, ZNF224, SMAD7, ING4, HOXC13, NCOA4, REST
